Paper: PMC8755788
Gene lists read by software from the paper's tables and supplementary files (Rummagene). Names were converted to human gene symbols, whatever the organism studied; row order is not kept.

Column: 41598_2021_4705_MOESM3_ESM.docx-0-Target
Caption: Supplementary Table 1
Genes (13): ANPEP CCR2 CCR5 CD14 CD177 CD274 CD33 CD36 CEACAM8 CXCR4 LILRB4 MME SELL
